Paper: PMC8261504 (part 111 of 183)
Source: Rummagene, which extracts columns of genes from supplementary tables. Genes are given as human symbols even where the study used another organism, and not in the table's order.

Column: ADVS-8-2101458-s006.xlsx-S_Table_8_1_TCGA-Unnamed_82
Caption: Supporting Table 8.1  Click here for additional data file
Genes (1404): ABCA2, ABCA5, ABCA7, ABCG1, ABHD8, ABLIM1, ABRAXAS2, ACAA1, ACACB, ACADM, ACADVL, ACE, ACER3, ACOX1, ACOX2, ACP1, ACSL3, ACSL4, ACSM5, ACTA2, ACTG1, ACTN1, ACTR10, ACTR2, ACVR2B, ADAM15, ADAM19, ADCYAP1R1, ADD1, ADK, ADM, AEBP1, AGO2, AGTR1, AHNAK2, AHSA1, AIDA, AK5, AKAP5, AKAP8L, AKT1, ALDH1A3, ALDH3A2, ALDH4A1, ALDH5A1, ALDH6A1, ALDH7A1, ALG2, ALX1, ALX3, AMBN, AMFR, ANAPC11, ANAPC4, ANGPTL1, ANKHD1, ANKRD1, ANKRD11, ANP32E, ANPEP, ANXA1, ANXA4, AOX1, AP4M1, AP4S1, APAF1, APBB1, APC, APOBEC1, APOC4, APOE, APP, APRT, ARAP2, ARFGEF3, ARHGAP1, ARHGAP18, ARHGDIA, ARHGEF1, ARHGEF37, ARID3A, ARID4B, ARK2N, ARMCX2, ARSB, ARX, AS3MT, ASAP2, ASB6, ASCL1, ASF1B, ASIC2, ASRGL1, ATAD2, ATF3, ATF4, ATG4C, ATM, ATP11C, ATP1B1, ATP2A3, ATP2B1, ATP5F1B, ATP5IF1, ATP5MC2, ATP6AP2, ATP6V0A1, ATP6V1C1, ATP6V1G3, ATP8B1, ATP9A, AURKB, AUTS2, AXIN2, AZGP1, B2M, B3GALNT1, B3GALT4, B3GNT2, B4GALT4, BAAT, BAG1, BASP1, BAX, BBC3, BBIP1, BCAM, BCL2L10, BCL2L11, BCL6B, BCLAF1, BCORL1, BCS1L, BHLHE40, BIRC2, BLNK, BLVRA, BMP6, BPI, BRAF, BRD3, BRF2, BRINP2, BRIP1, BST2, BTAF1, BTBD2, BUB1, BUB3, C1QTNF12, C2orf42, C3, C3orf52, C4BPB, C5AR1, C6orf15, CA3, CA7, CALCA, CALD1, CALM2, CAMK2B, CAMK2N2, CAMK4, CANX, CASK, CASP2, CASP3, CASP9, CAV2, CAVIN3, CBLB, CBX5, CCDC141, CCDC50, CCDC9, CCK, CCL1, CCL28, CCL3, CCNA2, CCND1, CCNE1, CCNL2, CCNT2, CCR2, CCSER2, CD151, CD200, CD24, CD36, CD40, CD44, CD48, CD53, CD59, CD74, CD81, CD86, CDC20, CDC45, CDC50A, CDC6, CDC7, CDCA3, CDK1, CDK19, CDK2, CDK2AP1, CDK4, CDK5RAP3, CDK6, CDK7, CDO1, CEBPB, CELF1, CENPL, CENPM, CENPO, CEP135, CEP85, CERS4, CES1, CFAP53, CFC1, CFD, CFH, CGREF1, CHAD, CHAF1A, CHERP, CHKA, CHM, CHODL, CHPT1, CHRNA7, CIAPIN1, CIDEB, CIT, CKS1B, CLASP2, CLC, CLDN1, CLDN7, CLEC5A, CLN6, CLPX, CLU, CLYBL, CNN3, CNTF, COL11A1, COL14A1, COL15A1, COL16A1, COL1A1, COL1A2, COL6A2, COL6A3, COL8A1, COPB2, COQ3, CORO1A, COX5A, CPPED1, CRACR2B, CRADD, CREB1, CREBL2, CREBRF, CRYAB, CSDC2, CSE1L, CSF1, CSGALNACT2, CST6, CSTF1, CSTF2T, CSTPP1, CTCF, CTCFL, CTNNB1, CTNS, CTSF, CTSL, CTU2, CXCL1, CXCL10, CXCL12, CXCL2, CXCR1, CXCR4, CYB561D2, CYFIP2, CYLC2, CYP11B1, CYP1A1, CYP24A1, CYP26B1, CYP26C1, CYP27A1, CYP2F1, CYP4F11, CYP4F3, CYREN, DAAM1, DACH1, DAP, DAPK1, DBNDD2, DBP, DCC, DCN, DDC, DDX10, DDX3X, DEFB119, DEK, DENND2B, DEPDC1, DFFA, DGKG, DHCR7, DHFR, DICER1, DIO2, DLG2, DMAC2L, DNAH2, DNAJB6, DNAJC12, DNER, DOCK1, DOCK9, DOK3, DPAGT1, DPM1, DPYSL4, DRD2, DRD5, DSC2, DSP, DUSP4, DUSP5, DUSP6, DUSP9, DUT, DYNC2LI1, DYNLL1, E2F1, E2F2, EBI3, ECHDC3, EDEM1, EDNRA, EED, EEF1A2, EEF1G, EGR1, EHD2, EHHADH, EHMT2, EI24, EIF3C, EIF3L, EIF4E, EIF5A, ELAVL2, ELFN2, ELL, ELOB, EMC6, EMP1, ENAH, ENC1, ENDOG, ENO1, ENOSF1, ENTPD2, EPCAM, EPN3, ERGIC1, ERI2, ERMP1, ERP29, ESPN, ESR1, ETS2, ETV6, EVA1A, EVA1C, EVX2, EXOSC4, EXTL3, EYA2, F13A1, F2R, F2RL1, F5, FAAH, FABP1, FABP3, FABP4, FADD, FAM124B, FAM186A, FAM199X, FANK1, FAP, FARP2, FARSB, FASN, FBN1, FBXL14, FBXL15, FBXO17, FBXO28, FBXO3, FBXW11, FCGRT, FDFT1, FEN1, FEZ2, FEZF2, FGF18, FGF3, FGFR3, FGL2, FH, FIRRM, FKBP2, FKBP4, FKBP8, FLAD1, FLCN, FLRT2, FLRT3, FLVCR1, FN1, FOXC1, FOXF2, FOXJ3, FOXM1, FOXN1, FOXS1, FRAT2, FRMD4A, FSTL1, FTL, FUCA1, FUS, FXYD2, FXYD6, FYTTD1, GABARAPL2, GABRB1, GAD1, GADD45B, GADD45G, GALNT18, GAS2L1, GATA2, GATA3, GATM, GBP2, GBP3, GCGR, GCLC, GCN1, GDF15, GDPD4, GEMIN2, GFAP, GFM1, GFPT1, GHITM, GINS1, GINS3, GJA1, GLI1, GLRB, GLRX2, GLRX3, GM2A, GMPPA, GMPR, GMPS, GNAI1, GNAI2, GNAI3, GNAS, GNB3, GNG10, GNG4, GNGT2, GNPTAB, GOLGA2, GOLGA6A, GPC1, GPC3, GPD1L, GPD2, GPNMB, GPR157, GPRASP1, GPRC5B, GPT, GPX1, GRAMD2A, GRB7, GREB1, GREM2, GRHL1, GRK6, GSN, GSTA1, GSTO2, GTF2H5, GTSE1, GTSF1, GULP1, GYPB, GZMA, H1-2, H3C10, H3C11, H3C14, H3C2, H3C7, H4C13, H4C3, HACE1, HACL2, HAT1, HAUS2, HBB, HCRTR1, HDAC5, HDAC9, HECTD1, HELLS, HERC3, HEY2, HGD, HIC1, HILPDA, HINT2, HLA-A, HLA-DQA1, HLA-DQB1, HLA-E, HLA-F, HMGCS2, HMMR, HNF4G, HNRNPA1, HNRNPA2B1, HNRNPC, HNRNPD, HNRNPL, HOXA2, HOXA9, HOXB2, HOXB7, HOXC5, HOXD9, HPCAL1, HS2ST1, HS3ST3A1, HSD17B1, HSD17B4, HSD17B7, HSD3B7, HSF1, HSPA4, HSPA6, HSPA9, HTR2B, HTR2C, HYLS1, ID4, IDO1, IDS, IER2, IER5, IFI16, IFI27, IFI35, IFI44, IFITM3, IFNA1, IFNA8, IFNAR2, IFNGR1, IFNW1, IGF1, IGFBP1, IGFBP2, IGFBP3, IGFBP4, IGFBP5, IGFBP7, IKBKB, IKZF1, IKZF2, IL10RA, IL13RA1, IL17RD, IL1A, IL1R1, IL1RN, IL24, IL2RA, IL32, IL4, IL4R, IL6, ILF3, INCENP, INKA2, INTS6, INTS6L, INTS9, IQGAP1, IRAK3, IRF7, IRX3, ITGA1, ITGA2, ITGA6, ITGA7, ITGB5, ITGB8, ITGBL1, ITIH1, ITM2A, ITPRIP, JAG1, JAK1, JARID2, JMJD4, JUN, KBTBD6, KCNC4, KCND2, KCNN2, KDF1, KEL, KHSRP, KIAA0232, KIAA1217, KIF11, KIF15, KIF2C, KIR2DL3, KITLG, KLF4, KLHDC9, KLHL10, KLHL17, KLHL2, KLHL24, KLHL6, KPNA2, KPTN, KRAS, KRCC1, KRR1, KRT18, KRT31, KRT5, KRT7, L3MBTL1, LAMC2, LAMP3, LAPTM4B, LAPTM5, LAT2, LBP, LBR, LCN2, LDHA, LEF1, LGALS3, LGALS8, LIMS3, LIN7B, LKAAEAR1, LMNA, LMNTD2, LMO4, LPAR2, LPAR4, LPCAT1, LRIG1, LRP4, LSM3, LSS, LTBP4, LUZP1, LXN, LY96, LYN, LYST, LYZL1, LZTR1, M6PR, MAB21L3, MACROD2, MAD1L1, MAGEA6, MAGOH, MAGT1, MAJIN, MAN1A2, MAOA, MAP1B, MAP2K2, MAP2K4, MAP3K7, MAP4, MAP4K2, MAP7, MAPK10, MAPK11, MAPK3, MAPK7, MARCKS, MAST4, MATN2, MAX, MAZ, MBD4, MBTPS2, MCAM, MCL1, MCM10, MDM2, ME3, MED6, MEIOB, MEST, MET, METTL3, MFN1, MGAM, MGAT4A, MGAT5, MGAT5B, MGRN1, MGST1, MICB, MIMS2, MINPP1, MITF, MKI67, MKNK1, MKNK2, MLF1, MLLT10, MLLT6, MLST8, MMP10, MMP16, MMP19, MMP2, MOB1A, MOB3B, MORN5, MOSMO, MPHOSPH9, MPV17, MRPL41, MRPS31, MRPS5, MS4A1, MSANTD3, MSH3, MSH6, MSRB1, MSX2, MT3, MTARC2, MTMR9, MTSS1, MX2, MXD1, MXRA5, MYBBP1A, MYBL1, MYBL2, MYD88, MYEF2, MYH9, MYL9, MYO5B, N4BP3, NAAA, NACA, NACC2, NAGLU, NAMPT, NAT1, NAV2, NCOA1, NCOA4, NDUFA1, NDUFA13, NDUFA8, NDUFA9, NDUFB1, NDUFB7, NDUFB8, NDUFV2, NEDD4L, NEURL1, NEUROG3, NFATC2, NFIL3, NFRKB, NID1, NINJ1, NIPAL3, NKIRAS2, NKX2-2, NME1, NMT1, NNMT, NOD2, NOS1AP, NPSR1, NPTX2, NPY1R, NR1H3, NRCAM, NRXN2, NSD2, NSMAF, NT5C1A, NT5DC2, NUDT21, NUMA1, NUP62, OAZ2, ODAM, OLFML3, OMA1, ONECUT1, OPRD1, OR1F1, OR2D2, OR4C11, OR56A4, ORAI2, ORAI3, OSBPL3, OSBPL5, OSER1, OVOL2, OXCT1, P2RX5, P4HTM, PABPC4, PAK1, PAK3, PAPOLA, PATJ, PAX6, PBK, PBX2, PCDH17, PCDHB12, PCDHGC4, PCF11, PCGF3, PCGF6, PCLAF, PCMT1, PCP4, PDCD4, PDE10A, PDE1B, PDE3A, PDE6A, PDE9A, PDLIM7, PDPK1, PDXK, PDZRN3, PELI1, PELO, PEX26, PEX6, PFDN5, PFN2, PGF, PGLS, PHC3, PHF21A, PHKB, PHTF2, PHYHD1, PIAS1, PICK1, PIEZO2, PIGZ, PIK3CA, PIK3CD, PIK3CG, PIK3R2, PIM3, PINK1, PIP5K1C, PLA2G12A, PLA2G2C, PLA2G2D, PLA2G2E, PLAT, PLCB4, PLCZ1, PLD2, PLD3, PLEC, PLEKHG3, PLEKHH3, PLEKHO2, PLGLB2, PLIN2, PLK2, PLK3, PLN, PLPBP, PLPPR5, PMAIP1, PMM1, PMP22, PNP, POFUT4, POLA2, POLD2, POLE2, POLR2I, POLR2L, POLR3H, PPIB, PPID, PPM1E, PPM1G, PPP1R15B, PPP2CA, PPP2R1B, PPP2R3A, PPP2R3C, PPP2R5C, PPP3CA, PPP3CB, PRC1, PRDX3, PRF1, PRIMA1, PRKAB2, PRKACG, PRKAR2B, PRKCA, PRKCB, PRKCD, PRKCG, PRKCH, PRKD3, PRM1, PRMT5, PRPS1, PRRC2C, PRRX2, PRUNE1, PSAP, PSMA4, PSMA8, PSMB3, PSMC2, PSMC4, PSMD10, PSMD12, PSMD13, PSMD4, PSMD7, PSME2, PSMG1, PSRC1, PTDSS2, PTEN, PTGDS, PTGER2, PTGFRN, PTGS2, PTH1R, PTP4A3, PTPN12, PTPRN, PTTG1, QPRT, QSER1, RAB14, RAB22A, RAB3A, RAB6A, RAB9A, RABGAP1L, RABGEF1, RAC1, RAI14, RANGAP1, RAP1GAP2, RAPGEF1, RAPGEF2, RAPSN, RARRES2, RASA4, RASGRF1, RASGRP1, RASSF10, RASSF3, RASSF8, RBMS3, RBP1, RBP4, RBPJ, RCOR3, RECK, RECQL4, REEP1, REST, RETREG3, REXO2, RFC3, RFC4, RFC5, RGS13, RGS16, RHAG, RHOBTB3, RHOC, RHOD, RIPK1, RIPK2, RIPOR1, RNASE2, RNF138, RNF41, RORA, RPA1, RPA2, RPL10A, RPL13, RPL13A, RPL18, RPL19, RPL29, RPL37A, RPL39, RPL6, RPL8, RPL9, RPS12, RPS19, RPS2, RPS27A, RPS3A, RPS6, RPSA, RRAGD, RRAS2, RRS1, RSU1, RTN2, RUNDC3B, RUNX1, RUNX1T1, RUVBL2, S100A1, SAP30, SARAF, SASH1, SAT1, SAT2, SBF2, SCAF11, SCAMP5, SCHIP1, SCN8A, SCNN1A, SCP2, SCPEP1, SCX, SDC1, SDC3, SDC4, SDF4, SDHC, SEC23B, SECISBP2, SEL1L3, SELENOK, SEMA3C, SEMA4C, SEMA6A, SEPHS1, SEPHS2, SERINC3, SERPINA3, SERPINC1, SERPINE1, SERPINF1, SERPING1, SERPINH1, SET, SETD2, SETD5, SF3A1, SF3B6, SFN, SFRP1, SFT2D1, SGCD, SGK2, SH3BP1, SH3BP5, SHANK2, SHC1, SHC2, SHISA2, SHOC1, SIAE, SIGMAR1, SIPA1L3, SIRPG, SIX3, SLA, SLA2, SLC12A2, SLC15A2, SLC16A7, SLC18A2, SLC19A2, SLC1A4, SLC22A17, SLC22A23, SLC22A5, SLC25A11, SLC25A12, SLC25A16, SLC25A19, SLC25A28, SLC25A38, SLC25A44, SLC26A2, SLC26A4, SLC2A4, SLC35A2, SLC37A2, SLC38A2, SLC38A7, SLC39A1, SLC39A8, SLC47A1, SLC4A4, SLC52A2, SLC6A11, SLC6A20, SLC7A2, SLC8A2, SLC9A1, SLC9A9, SLCO3A1, SLIT2, SMARCA4, SMC1A, SMC1B, SMCR8, SMG6, SMNDC1, SMPDL3A, SMURF2, SNAI1, SNCA, SNRNP200, SNRPA1, SNRPB2, SNRPE, SOCS1, SOCS2, SOD1, SOS1, SOX2, SOX4, SP6, SPAG4, SPAG6, SPATA2, SPC24, SPDEF, SPON1, SPON2, SRC, SRD5A1, SRGAP1, SRP54, SRSF2, SSR2, SSX2IP, ST3GAL5, STAB2, STAMBPL1, STAP1, STARD10, STAT4, STC2, STEAP1B, STK10, STK17B, STK26, STMN1, STOML1, STON2, STRN4, STX11, SULF1, SUPT16H, SUPT7L, SUSD6, SWAP70, SYN2, SYNGR3, SYT11, SYTL2, TAC1, TACC3, TAF13, TAF2, TAF6, TAF6L, TAF9, TARBP2, TARS1, TAX1BP3, TBX2, TCAF1, TCEAL1, TCN1, TCP11L1, TDP2, TEX35, TFDP1, TFEC, TFF3, TFPI, TFPI2, TGFB3, TGM2, THBS1, THOP1, TIAL1, TIGAR, TIMP2, TIMP3, TJP3, TLE1, TLE5, TLR2, TLR9, TM4SF1, TM9SF2, TMED9, TMEM131, TMEM131L, TMEM158, TMEM231, TMEM243, TMEM39A, TMEM43, TMEM45A, TMEM59, TMEM63A, TMEM67, TMEM97, TMPO, TMPRSS2, TMX4, TNF, TNFAIP2, TNFRSF12A, TNFRSF25, TNFSF4, TNIP1, TNNC2, TNNT2, TNPO1, TNRC6A, TNXB, TOMM40, TOP1, TOP2A, TOP3A, TPD52, TPP2, TPPP3, TPRKB, TRA2A, TRA2B, TRAFD1, TRIM23, TRIM31, TRIP13, TRIR, TRMT11, TRMT13, TRPM8, TSC22D1, TSPAN31, TSPAN6, TSPAN8, TSPAN9, TTK, TTLL12, TTLL3, TUBGCP4, TWIST1, U2SURP, UBA52, UBA7, UBE2A, UBE2C, UBE2N, UBE2QL1, UBE2S, UBXN2A, UBXN8, UFSP2, UGT2B28, UGT2B7, UNG, UQCRB, USP1, USP12, USP2, USP25, USP34, UTY, VAPA, VARS1, VCAM1, VDAC1, VDR, VEGFA, VIM, VPS18, VRK1, WDFY1, WDHD1, WDR53, WEE1, WFDC2, WFS1, WIF1, WIPF1, WNT11, WNT2, WNT3A, WWC2, XDH, XKR6, YDJC, YES1, YKT6, YPEL5, YTHDF3, YWHAE, YWHAH, ZBP1, ZBTB14, ZBTB20, ZBTB34, ZFHX4, ZFP36, ZFP64, ZFP91, ZFR, ZG16, ZG16B, ZIC3, ZNF195, ZNF266, ZNF33B, ZNF426, ZNF540, ZNF599, ZNF610, ZNF638, ZNF649, ZNF721, ZNF787, ZNF84, ZPBP2, ZYX

Column: ADVS-8-2101458-s006.xlsx-S_Table_8_1_TCGA-Unnamed_83
Caption: Supporting Table 8.1  Click here for additional data file
Genes (1373): AASS, ABCA1, ABCA2, ABCB6, ABCC3, ABCC4, ABCD3, ABCE1, ABCG1, ABI3BP, ABR, ABRACL, ABTB2, ABTB3, ACADL, ACADVL, ACE, ACKR1, ACOT9, ACP3, ACSL1, ACSL3, ACSS1, ACTC1, ACVR2A, ADAM28, ADAMTS15, ADAMTSL4, ADAT1, ADCY4, ADGRG6, ADISSP, ADK, ADRA2C, AEN, AGFG1, AGPAT2, AGR2, AGRN, AHSA1, AIF1L, AIFM1, AIMP2, AKAP13, AKAP8L, AKR1C1, AKTIP, ALAS1, ALB, ALDH1A3, ALDH1B1, ALDH3B2, ALDH7A1, ALOX15B, AMPD2, AMT, ANKH, ANKRD33B, ANKRD37, ANP32A, ANXA2R, ANXA4, AP1S1, AP1S2, AP1S3, AP3S1, APAF1, APEX1, APH1A, APLNR, APOA1, APOE, APOL6, APP, AR, ARF1, ARHGAP15, ARHGAP20, ARHGAP26, ARHGEF11, ARHGEF2, ARL6IP5, ARMC6, ARPC2, ARPP19, ARRB1, ASB7, ASF1A, ATF3, ATF4, ATM, ATP1A1, ATP1B3, ATP2A3, ATP2B2, ATP5F1A, ATP5F1C, ATP5MC2, ATP5ME, ATP5PF, ATP6V0C, ATP6V0D2, ATP7B, ATR, ATXN10, AURKA, AUTS2, AZI2, B2M, B3GNT8, B4GALT4, B9D1, BACH1, BAG5, BAIAP2, BCAR1, BCAS4, BCL10, BCL2L10, BCL6B, BCLAF3, BDNF, BICD1, BLM, BLNK, BLOC1S3, BOD1L1, BOK, BOP1, BRWD1, BSG, BTG1, BTK, BZW1, C1QTNF12, C1RL, C1orf226, C5orf34, CA12, CA4, CAD, CADPS2, CALD1, CALM3, CAMK2D, CAMK4, CAPN6, CAPNS1, CASK, CASP3, CASP6, CAT, CAV1, CCBE1, CCDC150, CCDC32, CCDC6, CCDC91, CCL20, CCL4, CCN4, CCNA2, CCNB1, CCND1, CCND2, CCND3, CCNG2, CCNH, CCP110, CCT3, CD14, CD164, CD2, CD27, CD40LG, CD44, CD68, CD99, CDC14A, CDC14B, CDC23, CDC34, CDC40, CDC42, CDC45, CDCA2, CDCA8, CDH1, CDH6, CDK1, CDK2, CDT1, CEBPD, CELA3B, CELSR2, CENATAC, CENPN, CENPP, CENPU, CEP164, CEP76, CEP85, CERS6, CFHR2, CFP, CGNL1, CHEK1, CHMP4C, CHPT1, CIMAP3, CISH, CIZ1, CKAP2L, CKB, CKMT2, CKS1B, CKS2, CLDN12, CLDN4, CLEC10A, CLEC7A, CMTM3, CMTR1, CNOT2, CNTNAP2, COL12A1, COL18A1, COL1A1, COL3A1, COL4A2, COL5A2, COL8A1, COLEC12, COLGALT1, COX16, COX5B, COX7A1, COX7A2, COX7B, CPEB2, CPEB4, CPS1, CPSF3, CPT2, CRABP1, CRAMP1, CREG1, CRELD2, CREM, CRHBP, CRIM1, CRIP2, CRTAP, CRYBA1, CRYZ, CSDE1, CSF1R, CSF3R, CSGALNACT1, CSGALNACT2, CST7, CSTF2T, CSTPP1, CTBP1, CTDSPL, CTHRC1, CTSA, CTSB, CTSC, CTSH, CWF19L1, CXCL11, CXCL12, CXCL16, CXCL2, CXCR4, CYB5R2, CYB5R5, CYP11B2, CYP27A1, CYP4X1, DACH2, DAO, DBI, DCK, DCLK1, DCN, DCTN2, DCX, DDAH1, DDI2, DDIT4, DDR1, DDX1, DDX18, DDX20, DDX39B, DDX42, DDX51, DEFA5, DEFB121, DENND4B, DENND5A, DENND5B, DEPDC7, DES, DESI1, DHCR24, DHRS2, DIRAS3, DKK2, DLG3, DLG4, DLG5, DLL1, DMC1, DMXL1, DNAAF10, DNAJB6, DNAJC6, DNER, DNTTIP2, DOCK4, DPH3, DPH6, DPT, DRAM1, DRD3, DRD4, DSC3, DUSP1, DUSP4, DUSP9, DVL3, DYNC2I2, DYNC2LI1, DYRK3, E2F1, E2F3, E2F7, EARS2, ECI2, EDN2, EDNRB, EEF1D, EEF2, EFEMP2, EFNA1, EGFR, EGR1, EGR3, EHBP1, EID1, EID2, EIF1AX, EIF2AK3, EIF3A, EIF3D, EIF3G, EIF3K, EIF4E, EIF4G1, EIF4G2, ELAPOR1, ELF1, ELF3, ELK4, EMCN, EML6, ENC1, ENO1, ENPP4, ENTR1, EPAS1, EPB41, EPB41L3, EPB41L5, EPHA4, EPRS1, ERAL1, ERBB2, ERCC6L, ERI1, ESM1, ESPL1, ESR1, ESRRA, ETV4, ETV5, EVI2A, EXO1, EXOSC9, EXT1, EYA1, EZH2, F13A1, F2R, F5, F7, FABP5, FADD, FADS2, FAM204A, FAM89B, FAP, FAS, FASN, FAT4, FAXDC2, FBP2, FCF1, FCMR, FEN1, FERMT2, FES, FFAR2, FGD6, FGF17, FGF4, FGFR1, FGL2, FHL1, FIBP, FIGNL1, FILIP1L, FKBP1A, FKBP4, FLII, FN1, FNBP1, FOLR1, FOS, FUT1, FZD7, G0S2, G6PC1, GABARAPL2, GABRA3, GABRB2, GAK, GAL, GAL3ST1, GALNS, GALNT8, GATA2, GATA6, GATM, GBA2, GBE1, GBF1, GBP1, GBP2, GBP4, GCA, GCH1, GCLM, GDE1, GDF10, GDF15, GDF3, GDI2, GDPD1, GDPD3, GID4, GINS3, GIT2, GJA1, GJB2, GLB1, GLRB, GLS, GM2A, GNA14, GNAL, GNAS, GNB4, GNG10, GNG11, GNG12, GNG3, GNG5, GNLY, GNRH1, GOLT1B, GPC3, GPC4, GPC5, GPD1, GPR183, GPR37, GPSM2, GRB10, GRHL1, GRIA1, GRIA4, GRIK3, GSE1, GSTM1, GSTM2, GSTT1, GZMB, H2AC18, H2AC19, H2AX, H3C2, H3C8, H4C1, H4C14, H4C3, H4C8, HADH, HAL, HAMP, HAP1, HAS2, HAX1, HBEGF, HCN1, HCRTR2, HDAC1, HDAC4, HEBP1, HECW1, HELLS, HEPACAM2, HES2, HEXB, HGF, HIC2, HILPDA, HIP1, HIPK3, HJURP, HK2, HLA-A, HLA-C, HLA-E, HLA-F, HLA-G, HMGA1, HMX1, HNF4A, HNRNPA3, HNRNPM, HOXB3, HOXD3, HPD, HRK, HS3ST1, HS6ST1, HSD11B1, HSPA1A, HSPA1B, HSPA1L, HSPA2, HSPA5, HSPA9, HSPE1, HTATIP2, HTR2A, HUWE1, ICA1L, ICAM1, ICAM4, ICOS, IDI1, IFI44, IFI6, IFIT5, IFITM3, IFNA10, IFNG, IFNGR2, IFT74, IGF2, IGF2BP2, IGFBP2, IGFBP3, IGFBP5, IGFBP7, IGL, IK, IKBKG, IL12A, IL1R2, IL2RG, IL4R, IL5, IL6, IL6ST, IL7, ILK, IMPA1, IMPDH2, INF2, INPP5D, INSIG1, INSL4, IPO7, IPO8, IQGAP2, IRAG2, IRF1, IRS1, ISCU, ISG20, ISL2, ITGA1, ITGA11, ITGA6, ITGAV, ITM2B, ITPK1, ITPKC, ITPRID2, ITSN2, IVL, JADE1, JAG2, JAGN1, JAK1, JAM3, JPT1, JUND, KANK1, KCNAB3, KCNJ14, KCNMA1, KCNN3, KCNQ2, KCTD7, KDM5C, KDM6B, KDSR, KEAP1, KIF21B, KIF24, KIF2C, KIF4A, KIFC3, KLF11, KLF4, KLF6, KLHDC7A, KLHL40, KLK6, KLRC4, KMO, KNG1, KNTC1, KPNA5, KRABD1, KRAS, KRT18, KRT19, KRT78, KTN1, LAMA1, LAMA2, LAMB3, LAT2, LCP1, LDHB, LETM2, LGALS3, LHB, LHFPL6, LHX2, LILRA1, LMNA, LMNB1, LMO2, LMTK1, LMTK2, LONP1, LONRF2, LPCAT4, LPL, LRFN4, LRP8, LSM6, LTB, LUC7L2, LXN, LY6D, LY9, LY96, LYN, LYRM9, LYVE1, MAF, MAFB, MAGED2, MAN1A1, MAN1B1, MAP1B, MAP2K2, MAP2K3, MAP2K6, MAP3K8, MAPK1, MAPK11, MAPK8, MAPK8IP3, MARK1, MASP2, MAST1, MCF2L, MCM2, MCM3, MCM5, MCM7, ME1, MED15, MED22, MEIS1, MEIS2, MEP1B, MERTK, MEST, MET, METTL14, METTL26, METTL5, MICAL1, MICAL2, MICOS10, MID1, MINK1, MKX, MLH3, MLLT10, MLLT11, MLXIPL, MMP1, MNS1, MOCOS, MOGS, MOS, MOSPD3, MPP1, MPP7, MRC2, MRPS25, MRPS31, MSH2, MSI2, MT1X, MTA1, MTCL1, MTDH, MTHFS, MTUS1, MTX2, MX1, MXI1, MYBL1, MYBL2, MYC, MYCN, MYH10, MYH8, MYL2, MYLK, MYLK2, MYO1E, MYOD1, MYOM1, NAA15, NAA50, NAB1, NANOS1, NAP1L1, NAV1, NBL1, NCF2, NCLN, NCOA1, NCOR1, NDN, NDUFA7, NDUFB8, NDUFC1, NDUFS3, NDUFS4, NECAB2, NECAP1, NECTIN4, NEDD9, NEK2, NEMF, NES, NET1, NETO2, NFE2L2, NFIB, NFIC, NFIL3, NFKB1, NGF, NIBAN2, NID1, NISCH, NKTR, NKX6-2, NLE1, NLRP3, NMNAT2, NNMT, NOAZFP, NOL11, NPM1, NPRL3, NR2F2, NR4A1, NR4A2, NRSN1, NTS, NUBP1, NUDT21, NUDT4, NUP153, NUP214, NUP43, OAZ1, ODC1, OLA1, OLFM3, OPRK1, OPRL1, OR1D2, OR4C12, OR4S2, OR52W1, OR56A1, OTUD3, OTULIN, P2RY14, P3H2, P4HA2, PAAF1, PAFAH1B1, PAICS, PAPSS2, PARG, PARL, PARVA, PBXIP1, PCBP4, PCDH7, PCDH9, PCDHA4, PCLAF, PCNX4, PCSK5, PDCD10, PDCD5, PDE2A, PDE4B, PDGFRA, PDHA1, PDLIM7, PDS5B, PDZD2, PDZK1, PECAM1, PEG3, PEMT, PER1, PEX14, PF4, PF4V1, PGM1, PHACTR1, PHKG2, PHLDB2, PI4KB, PIAS4, PICK1, PIGK, PIK3CA, PIK3CD, PIK3CG, PIK3IP1, PIK3R1, PIK3R3, PIK3R4, PIM1, PIM3, PIR, PKIB, PKM, PKNOX1, PLA2G10, PLA2G12A, PLA2G12B, PLA2G2D, PLA2G4F, PLAC8, PLAT, PLCD1, PLCG1, PLCG2, PLD4, PLEKHA7, PLEKHG1, PLEKHO1, PLK1, PLPP3, PLXDC1, PML, PMS2, PNKD, POLA2, POLB, POLD1, POLD4, POLDIP2, POLE4, POLI, POLR2F, POLR2H, POLR2J, PPIA, PPIP5K2, PPM1A, PPP1CB, PPP2CA, PPP2R1A, PPP2R5A, PRAG1, PRC1, PRDX4, PRG3, PRG4, PRKAB1, PRKACB, PRKAR1A, PRKCA, PRKCB, PRKCD, PRKCE, PRKCG, PRKCQ, PROM1, PRPF19, PRR11, PRRG2, PSAPL1, PSIP1, PSMA5, PSMB10, PSMB2, PSMB4, PSMB9, PSMC3, PSMC4, PSMC5, PSMD11, PSMD12, PSMD13, PSMD14, PSMD5, PSMD8, PSME1, PSME2, PSME4, PTCH1, PTPA, PTPN1, PTPN4, PTPRD, PTPRJ, PTPRU, PTTG1, QKI, QPRT, QTRT2, RAB10, RAB11A, RAB11B, RAB13, RAB17, RAB34, RAB4A, RABL2B, RAC2, RACGAP1, RAD23B, RAD51, RAD51AP1, RAD54B, RAP1GDS1, RASAL2, RASSF2, RBP1, RBP4, RBPJ, RCAN1, RCN1, RDH13, RECK, REEP1, REG3A, REV3L, RFESD, RFLNB, RFX5, RFX7, RGL1, RGS16, RHAG, RHO, RHOA, RHOQ, RIDA, RIPK2, RIT1, RMI1, RNASE1, RNASE4, RNF11, RNF121, RNF128, RNF130, RNF138, RNF19A, RNF213, RNF32, RNF34, RNF5, RNH1, RPA1, RPA2, RPF2, RPH3A, RPL10, RPL12, RPL15, RPL23, RPL31, RPL36A, RPL38, RPL41, RPL5, RPL9, RPP40, RPS27A, RPS4X, RPS6KB1, RRM1, RRP8, RRS1, RSAD2, RSPH9, RTBDN, RXRA, RXRB, RYK, S100A12, S1PR3, SAA1, SAP30, SAT1, SAXO4, SBSPON, SC5D, SCAPER, SCD, SCEL, SCUBE2, SDC4, SDCBP, SDHB, SDHD, SDK2, SEC22A, SEC24A, SELENBP1, SELENOP, SEMA3D, SEMA6A, SENP6, SERPINB2, SERPINE1, SERPINF1, SERTAD1, SET, SF3B4, SFRP5, SFXN1, SGK1, SH2D2A, SH3RF1, SHB, SHC1, SHROOM3, SIAH1, SIAH2, SIKE1, SIN3B, SIVA1, SLBP, SLC12A2, SLC16A1, SLC16A3, SLC1A3, SLC22A1, SLC25A13, SLC25A6, SLC2A1, SLC2A3, SLC30A3, SLC35B4, SLC35C1, SLC39A6, SLC39A8, SLC3A2, SLC6A5, SLC7A1, SLC7A11, SLC7A4, SLC7A5, SLC8A1, SLC9A2, SLCO1A2, SLCO4A1, SLITRK4, SMAD5, SMARCA4, SMARCE1, SMC4, SMNDC1, SMTN, SNAI1, SNAP25, SNCAIP, SNRPD2, SNRPF, SNX21, SORD, SORL1, SORT1, SOWAHC, SOX4, SPDL1, SPEF2, SPI1, SPOUT1, SPRY1, SPRY2, SQLE, SQSTM1, SRGN, SRP9, SRSF3, SRSF7, SSH1, SSR2, SST, SSU72, ST6GAL1, STAB2, STAC, STAG1, STAG2, STAMBP, STARD13, STAT3, STAT6, STK35, STK38L, STK4, STMN1, STMN4, STX6, SUFU, SUMO1, SUPT4H1, SUZ12, SYBU, SYK, SYNE1, SYT17, SYT3, TACSTD2, TAF9, TAGLN, TAOK1, TAP1, TAPBP, TARP, TAX1BP1, TBC1D1, TBC1D8, TBC1D9, TCF20, TCF4, TCIM, TCL1A, TCN1, TDRD5, TEAD4, TECR, TENT5A, TFAP2B, TFB1M, TFCP2, TFDP1, TFE3, TFR2, TFRC, TGFB2, TGFB3, TGFBI, TGFBR2, TGIF1, TGIF2, THBS1, THBS2, THRAP3, THUMPD1, TIMP1, TIMP3, TIPARP, TLCD4, TLE3, TLR2, TLX1, TM7SF3, TMCO6, TMED7, TMEFF1, TMEM47, TMEM50B, TMEM62, TMLHE, TMPO, TMPRSS11B, TMT1A, TMX4, TNF, TNFAIP3, TNFAIP6, TNFAIP8, TNFRSF18, TNKS, TNNI3, TNNT2, TNP2, TOM1L2, TP53, TP53I3, TP53INP1, TPBG, TPD52L2, TPM1, TPM4, TRAF1, TRAF3IP3, TRAF6, TRAFD1, TRAM1, TRIB3, TRIM14, TRIM37, TRIM8, TRIP10, TRMT1, TROAP, TSC2, TSC22D1, TSC22D2, TSC22D3, TSC22D4, TSHR, TSPAN12, TSPAN2, TSPAN3, TSPYL5, TTC33, TTC9B, TTLL9, TUB, TUBA4A, TUBB1, TUBB8, TUFM, TUG1, TXNIP, TXNRD2, TYMS, TYRP1, UBB, UBC, UBE2D1, UBE2D4, UBE2J1, UBE2K, UBE2N, UBL3, UBN1, UBTF, UBXN4, UCHL5, UCK2, UCKL1, UCP2, UFL1, UGCG, UGGT1, UGT2B10, UGT2B4, UGT8, UMPS, USP13, USP21, USP25, USP34, USP5, USP53, VAMP3, VAPB, VDAC1, VDR, VHL, VLDLR, VPS72, VSTM2L, WASHC4, WBP4, WDR26, WDR5B, WNT2B, WNT3A, WNT5A, WSB2, WTAP, XBP1, XPA, XPNPEP3, XPO1, YES1, YME1L1, YPEL2, YWHAB, YWHAE, YWHAH, ZBED5, ZBTB11, ZBTB18, ZBTB25, ZBTB32, ZC3H12D, ZFP2, ZFP36L2, ZHX2, ZIK1, ZNF22, ZNF292, ZNF311, ZNF337, ZNF362, ZNF423, ZNF507, ZNF512B, ZNF544, ZNF546, ZNF600, ZNF611, ZNF644, ZNF750, ZNF92
